Source: Rummagene, which extracts columns of genes from supplementary tables. Genes are given as human symbols even where the study used another organism, and not in the table's order.

Genes (12): GRIA4, CYP1A1, KCNK5, SCN5A, SCN10A, NR3C1, RARB, CYP2C9, ADRA1A, ADRB1, CYP21A2, ESR1
Column: 12859_2020_Article_3662.nxml--Uniport_ID
Caption: the “Validated” item is labeled by “yes”; otherwise it is labeled by “No”. Table **7**  Top 5 Interactions predicted by DTIP_MDHN on the benchmark datasetsCYP2E1YesCHRNA4NoADRB1RORβ

Paper: PMC7653902
